Source: Rummagene, which extracts columns of genes from supplementary tables. Genes are given as human symbols even where the study used another organism, and not in the table's order.

Genes (10): MAPK1 MAPK8 ALB HSP90AA1 TNF CASP3 EGFR AKT1 SRC TP53
Column: 41598_2022_Article_18348.nxml--Gene_symbol
Caption: both compounds showed cytotoxicity against U87 cells with an IC50 value of 9.8 and **4**  Differentially expressed genes of hub genes in U87 glioblastoma cells upon treatment of CCA-1.1EGFREpidermal growth factor receptor (EGFR), transcript variant EGFRvIII, mRNAEpidermal growth factor receptor (EGFR), transcript variant 6, mRNAEGFR antisense RNA 1 (EGFR-AS1), long non-coding RNAEpidermal growth factor receptor (EGFR), transcript variant 3, mRNAEpidermal growth factor receptor (EGFR), transcript variant 7, mRNAEpidermal growth factor receptor (EGFR), transcript variant X2, mRNAEpidermal growth factor receptor (EGFR), transcript variant 5, mRNATP53AKT1ALBSRCTNFCASP3MAPK1HSP90AA1MAPK8

Genes (5): AKT1 TP53 CASP3 EGFR OCA2
Column: 41598_2022_Article_18348.nxml--Gene_Name

Genes (564): PIK3CD CYP3A4 CDK1 CACNA1B KCNA5 PTK2 PLCG1 MAPK14 MMP14 SLC5A2 POLB TAAR1 AVPR1B GRIK2 KCNA6 HSD17B10 EEF2K MLYCD PRSS1 CXCR3 HTR1E PIM3 CYP2C19 ADORA3 RAC1 SHBG OPRD1 MAP3K8 LTB4R CHEK2 CASP8 DGAT1 LRRK2 PAFAH2 F3 GAA EP300 CCKBR TP53 IGF1R CDC42 LMNA ITGB5 CA12 GRIN1 SRC GPR35 CYP2C9 GRM2 MTNR1A ADRA2C HSP90AA1 PDK1 PDGFRA NTRK1 HTR6 PAK4 ITGB1 FKBP1A PTGFR MDM2 APOBEC3A HCK HSD11B1 XDH CSNK2A1 TACR2 PSEN1 TYRO3 PPARG ADRB1 BRAF TACR1 HDAC5 KISS1R MMP3 RXRG AR FLT4 EGFR ADRA1B ADRA2B OPRK1 RXRA MGLL AGTR2 METAP2 ICMT IDH1 HTR5A CCKAR THRA MAOA HTT HCAR2 HTR4 CASP3 NPY1R POLI ALK CNR1 XIAP FYN ROCK1 CHRM5 PTGS2 ITGA2B PTGER3 CYSLTR2 HSD17B2 GRM5 NPY2R RORC PARP1 ABCB1 CCNA1 PTAFR MET TNK2 PYGL BACE2 FFAR1 USP1 CA5A MAP2K1 KCNA3 PRKCQ ADORA2A MAPK11 AKT3 RARG SSTR2 TYK2 AKR1B10 HDAC3 VCAM1 SYK POLK ACHE CHRNA7 PRKCD CA14 PTPN2 DPP9 ICAM1 LIPE S1PR1 ADAM17 CHRNA4 CACNA1H SSTR4 PRCP MC1R IGF1 MTNR1B MC5R NDUFS1 MLNR CA6 CDK8 SCN5A P2RY6 IMPDH1 PDE4A CCR1 PRKCG P2RY1 AXL CA9 MMP16 BMP1 SCN9A PTGDR2 JAK1 ALOX5AP RET AKR1C3 PREP PDE2A TGFBR1 NQO2 CHRM2 CRHR1 CA7 TOP1 SLC6A4 GNRHR PTGIR GPBAR1 GPR119 ATXN2 SIGMAR1 POLH TSPO PTGER4 TACR3 AKT1 CYSLTR1 PLA2G2A ITGAV HPGD RARA CDC7 MAPK1 APEX1 EGLN1 PPARD AKT2 PNMT CCNE2 CSF1R CCR4 PTGER2 PLD2 SRD5A1 AVPR1A FDFT1 HDAC10 USP2 SMN1 P2RX7 CTSS CHRM4 PTPN1 EDNRB NPC1 HTR1A KIF11 PDE10A GRB2 AHR BCL2L1 GRM4 PLG CASR PLIN5 JAK3 FLT1 CDK7 PTPRC OPRL1 THRB AURKA ALOX12 SLC22A2 APP ADK MC3R CBR1 F7 AGTR1 ELANE PGGT1B SSTR1 ABCG2 ITGAL BACE1 CCR2 ANPEP CES1 TTR RXRB HDAC4 KCNH2 DRD3 MPL MMP1 NPSR1 HSD17B3 BCL2A1 DPP8 PPARA KDM4A ALDH1A1 MAPK8 NR2F2 CYP19A1 BIRC2 WEE1 P2RY2 PLAU F10 DPP4 KMT2A PRKCB HTR1B ADORA2B CISD1 PTGDR ITGB3 CALCRL DRD1 GCKR RPS6KB1 SRD5A2 HDAC2 CLK4 CDC25B P2RY12 TYMS SSTR3 F2R SERPINE1 HTR1F DRD2 NPY5R DUSP3 SLC47A2 HRH4 ESR1 HDAC6 MMP12 TBXA2R SLC6A3 GRM1 PLK1 CETP ERBB2 BLM TPSAB1 ALOX15 CHRFAM7A CASP1 FDPS TSHR NFE2L2 CASP9 MYOC ACACB IKBKB MELK RARB CYP11B1 MCHR1 NR3C1 PRKCA NCSTN ITGA4 LCK PDE3A HSD17B1 SLC9A1 BCL2 HTR2C BDKRB1 MC4R ADRA1D CHRM3 OXTR HRH2 CCR8 DRD4 FURIN IRAK4 DYRK2 CASP6 MME NOS2 HDAC8 PRSS2 KLKB1 HTR3A SLC6A2 NPBWR1 QPCT MMP13 F2 SMN2 ADRB3 ADRA1A NAMPT DNMT1 CHRM1 SLC22A1 CA4 DRD5 CLK1 ADRA2A AKR1B1 CCL5 TRPA1 ZHX2 SCD CYP11B2 ADA RAF1 KCNH6 GALR3 NR5A2 MCL1 ABL1 SLC47A1 HMGCR MAPK10 AVPR2 MTTP ROCK2 BCHE CDK5 TCP1 ATP4A JAK2 HIF1A HDAC9 TUBA1A CDK9 FOLH1 PDE4D PDPK1 KIT CXCR1 GSK3A MAPT CASP7 CYP1A2 MAOB HRH3 CA5B CA2 NTSR1 CTSK CXCR2 ECE1 NR3C2 MMP8 NR2E3 RORA BDKRB2 PTPN7 GHSR SLC5A1 FNTB APOBEC3G ESRRB CMA1 IMPDH2 RECQL RPS6KA3 PTPN22 PTGES APH1B PSIP1 TPSB2 FAAH HSD11B2 RELA PRKCE FLT3 GRIA2 ADORA1 SLC22A3 PLIN1 CYP2D6 PGR HTR7 LTA4H TRPV1 CDK2 CTSL HTR2B PRRT2 HNF4A HDAC1 CYP17A1 TGM2 CCR3 VDR GCGR DHODH NR5A1 REN OPRM1 CES2 SIRT2 SLC29A1 PDE4B PDE7A MAPKAPK2 BRS3 APH1A SLC18A2 CTSB CA1 CCR5 ESRRG GRIK1 SLC6A9 CNR2 TEK CACNA1G SLC6A1 SMO CHEK1 PLAT PDGFRB CA13 TERT TBXAS1 TNF CYP1B1 HSP90AB1 CDK5R1 CXCR4 HDAC7 ALB EDNRA PSENEN NR1H3 MEN1 PRKACA SSTR5 MAPK9 TYR ALPL SELE MMP2 COMT BTK EPHB4 GSK3B EPHX2 DHFR HDAC11 MIF HCRTR2 NOS3 EBPL MMP9 DPP7 HTR2A ALOX5 ACE TUBB2B ESR2 KDM4C CTDSP2 GLO1 HCRTR1 PTGS1 FNTA SIRT1 RIPK2 CA3 PTGER1 CTSD NR1H4 UTS2R HRH1 ZAP70 TLR9 HTR1D SOAT1 CAPN1 FGFR1 PNP MMP7 HEMK2 RLBP1 GRIN2B KDR NOS1 STS CTSG PSEN2
Column: 41598_2022_18348_MOESM3_ESM.xlsx-Table_S1-Unnamed_2
Caption: We obtained **1**  Supplementary Information 3

Genes (268): CTSG DNMT1 MMP7 KCNA5 PTPN1 TP53 ICAM1 NOS2 CALCRL LTB4R TLR9 PRKCE CASP1 PLD2 DPP4 CMA1 REN VDR PLAU FYN CTSD PGR HDAC5 MAPK9 EDNRB CYP19A1 CDC25B CBR1 TNF EEF2K CAPN1 ITGA2B CYP17A1 TERT KIF11 FLT3 CASP8 ITGA4 CHRM3 SRC F2 SLC9A1 RAC1 HTR7 MMP3 EGFR CYP1B1 PDE4A PDE4D TEK MAPKAPK2 GNRHR PRKCG MMP12 HSP90AA1 MTTP RECQL SOAT1 HIF1A CDK7 CASP7 KIT CCL5 CTSB MMP14 NTRK1 ITGB5 MMP13 RARG AKR1B1 ADA ERBB2 CDK9 FLT1 TYR ROCK2 AR CCR2 CCR3 BCL2A1 FAAH USP1 F10 MAPK11 F3 EDNRA TRPV1 ITGAV RPS6KB1 TSPO S1PR1 SMN1 MAOB APOBEC3A TOP1 NAMPT BCL2 IGF1 CDC7 OPRM1 HPGD AKT2 BMP1 MME BRS3 HDAC1 CHRM2 MC4R GRM2 PIK3CD APEX1 PDK1 MAP2K1 CTSS ACE ALOX5 F2R MIF TGFBR1 SLC5A2 SYK PPARG FDPS DRD2 XIAP EP300 PTGS2 APP PTGS1 PDGFRB EGLN1 CHEK1 GRIK2 RIPK2 RPS6KA3 PTPRC CTSL POLK SMN2 HNF4A ALK HDAC7 FGFR1 SIRT1 HDAC6 BCHE OXTR FDFT1 MMP9 DRD5 METAP2 BACE1 CXCR1 NR2F2 TYK2 RET JAK2 ESR2 PPARA ABCG2 AHR CDC42 CDK5 MCL1 PRKCD GLO1 ACACB AKT1 NOS3 CXCR3 MAPK14 ALDH1A1 ESRRB SSTR4 KCNH2 SIRT2 PLK1 ADRA2B HDAC9 RARA LMNA CCR1 MAPK8 IDH1 ITGB1 MDM2 PARP1 PTPN2 ECE1 BCL2L1 KMT2A BTK HDAC4 FOLH1 MET PLG CSF1R TAAR1 WEE1 MPL GRIA2 TYMS ADAM17 AURKA AKT3 IKBKB ADRA1A SERPINE1 PRKCA TGM2 MAOA IMPDH2 GRM1 CTSK CDK2 CXCR2 CASR PAK4 CCR5 TCP1 CNR1 ALB MAPK1 HSP90AB1 RAF1 PLCG1 KDR PTK2 CHEK2 MMP1 PNP ESR1 CASP3 FLT4 PDGFRA STS ROCK1 CA2 CDK1 ITGB3 CSNK2A1 AKR1B10 NFE2L2 PRKCB MMP16 IGF1R MELK CXCR4 GSK3B RELA P2RX7 NTSR1 VCAM1 SLC22A3 CA9 SMO NOS1 HDAC3 CA12 TRPA1 OPRL1 BRAF ABCB1 TACR1 MMP2 BDKRB1 CASP9 ABL1
Column: 41598_2022_18348_MOESM3_ESM.xlsx-Table_S3-Unnamed_2
Caption: We obtained **1**  Supplementary Information 3

Paper: PMC9385707
